Source: Rummagene, which extracts columns of genes from supplementary tables. Genes are given as human symbols even where the study used another organism, and not in the table's order.

Genes (37): ASPH BAG6 BCCIP CAPRIN1 DBT DDX21 DHX30 DLAT DLD DLST ESYT1 FCHO1 FLNC G3BP1 G3BP2 GBF1 GET3 GET4 GNAI2 GPSM2 KGD4 LRRC59 MDC1 MIEN1 MTHFD2 NUMA1 OGDH OGFR PDHA1 PDHB PDHX PRMT5 RAB1B S100A11 SPAG9 USP28 WTAP
Column: 13402_2021_654_MOESM4_ESM.xlsx-Enriched_4N-Significantly_enriched_genes_in_4N_cell
Caption: NuMA1 and MDC1 are marked in green. Complete results are provided in Supplementary Table **4**  Supplementary file 4 Results of the mass spectrometry of USP28 pull down. (XLSX 23 KB)

Genes (8): C4A CAVIN1 LGALS3BP RPA1 RPA3 RPL37A SHMT1 SSBP1
Column: 13402_2021_654_MOESM4_ESM.xlsx-Reduced_4N-Significantly_reduced_genes
Caption: NuMA1 and MDC1 are marked in green. Complete results are provided in Supplementary Table **4**  Supplementary file 4 Results of the mass spectrometry of USP28 pull down. (XLSX 23 KB)

Genes (10): BAG6 CAPRIN1 DBT DLAT OGFR PDHA1 PDHB PDHX RPLP1 USP28
Column: 13402_2021_654_MOESM4_ESM.xlsx-Enriched_2N-Significantly_enriched_genes
Caption: NuMA1 and MDC1 are marked in green. Complete results are provided in Supplementary Table **4**  Supplementary file 4 Results of the mass spectrometry of USP28 pull down. (XLSX 23 KB)

Genes (134): ABCC12 ACKR5 ACOX3 AGFG1 APOBEC2 APOM ARHGEF9 ARL6IP6 ARPC1B ASB7 ASPRV1 ATRN ATXN1L AVIL B4GALT3 BLCAP BRIP1 BTG4 BTRC C1orf216 CACTIN CALCRL CCDC6 CCL3 CCT8L2 CDKN1A CFLAR CNIH4 CREBZF CRLF2 CYS1 DACT2 DEPP1 EDN2 EHBP1 ERG28 ERN1 ETV3 EXOC3 FGD5 FGFR2 FMO4 FXYD6 FYCO1 FZR1 GLI1 GMNN GPRIN1 GSK3A HARBI1 HDHD2 HEMK1 HEMK2 HMGXB4 HSD11B1 HSP90AB1 IBSP ICAM5 IPO8 IQCH JAK1 JMY KCNN2 KIF6 KLF5 KLHL27 LAMC2 LDLRAD3 LHX5 LIN54 LRRC8E MAMLD1 MAN2B2 MANBAL MERTK MPZL3 MTF2 MTIF2 MYADML2 MYBPC3 MYO1B NUDT6 NYNRIN OSMR PBXIP1 PDCL3 PFDN2 PIEZO2 PLEKHA6 PNN PNPLA5 POLA1 POLA2 PRIM1 PRRC2B PUS10 RELL1 RGS2 RIMOC1 RNF40 RUMY2 SARDH SCUBE2 SENP3 SFRP2 SHROOM4 SLC16A2 SLIT2 SMYD1 SORCS3 SOX5 SPATA12 SPINK1 SPINT2 SPP2 ST14 TAC3 TADA2A TBL1XR1 TCF20 TCF4 TDRD3 TGM4 TMEM132B TMEM176A TMEM42 USP28 VPS37A WDR45 WDR70 ZFHX4 ZFPM2 ZNF248 ZNF423
Column: 13402_2021_654_MOESM1_ESM.xlsx-Confirmed_screen_hits-Gene_Name
Caption: To identify factors that control proliferation of tetraploids, we used an esiRNA library targeting **1**  Supplementary file 1 Summary results of the screen. (XLSX 26 KB)

Genes (130): ABCC12 ACKR5 ACOX3 AGFG1 APOBEC2 APOM ARHGEF9 ARL6IP6 ARPC1B ASB7 ATRN ATXN1L AVIL B4GALT3 BLCAP BRIP1 BTG4 BTRC C1orf216 CACTIN CALCRL CCDC6 CCT8L2 CDKN1A CFLAR CNIH4 CREBZF CRLF2 CYS1 DACT2 DEPP1 EDN2 EHBP1 ERG28 ERN1 ETV3 EXOC3 FGD5 FGFR2 FMO4 FXYD6 FYCO1 FZR1 GLI1 GMNN GPRIN1 GSK3A HARBI1 HCAR1 HDHD2 HEMK1 HEMK2 HMGXB4 HSD11B1 HSP90AB1 IBSP ICAM5 IPO8 IQCH JAK1 JMY KCNN2 KIF6 KLF5 KLHL27 LAMC2 LDLRAD3 LHX5 LIN54 LRRC8E MAMLD1 MAN2B2 MANBAL MERTK MPZL3 MTF2 MTIF2 MYADML2 MYBPC3 MYO1B NUDT6 NYNRIN OSMR PBXIP1 PDCL3 PFDN2 PLEKHA6 PNN PNPLA5 POLA1 POLA2 PRIM1 PUS10 RELL1 RGS2 RIMOC1 RNF40 RUMY2 SARDH SCUBE2 SENP3 SFRP2 SHROOM4 SLC16A2 SLIT2 SMYD1 SORCS3 SOX5 SPATA12 SPINK1 SPINT2 SPP2 ST14 TAC3 TBL1XR1 TCF20 TCF4 TDRD3 TGM4 TMEM132B TMEM176A TMEM42 USP28 VPS37A WDR45 WDR70 ZFHX4 ZFPM2 ZNF248 ZNF423
Column: 13402_2021_654_MOESM1_ESM.xlsx-Confirmed_screen_hits-Ensemble
Caption: To identify factors that control proliferation of tetraploids, we used an esiRNA library targeting **1**  Supplementary file 1 Summary results of the screen. (XLSX 26 KB)

Paper: PMC8881269
